Paper: PMC11043542
Source: Rummagene, which extracts columns of genes from supplementary tables. Genes are given as human symbols even where the study used another organism, and not in the table's order.

Column: fphar-15-1383203.nxml-TABLE_1-Deubiquitinating_enzyme
Genes (9): TNFAIP3, OTUD1, USP14, USP22, USP7, USP35, OTUB1, BAP1, USP11

Column: fphar-15-1383203.nxml-TABLE_2-Name
Genes (12): USP7, BAP1, USP11, PRC1, NEDD4L, VHL, KEAP1, USP35, OTUD5, NEDD4, OTUB1, OTUD1
